Paper: PMC11484867
Source: Rummagene, which extracts columns of genes from supplementary tables. Genes are given as human symbols even where the study used another organism, and not in the table's order.

Column: 41598_2024_75482_MOESM1_ESM.xlsx-Sheet1-Supplementary_Table_1_Identification_of_metabolism_related_gene
Genes (857): PIPOX POLD1 PTEN P4HA1 UPP1 MTHFD1 RETSAT XDH PDE2A EHHADH PCK1 CSAD QPRT GPX1 AMPD1 MDH2 ARSA PDE8A KMO ACO1 ADA FTCD PFAS NEU2 TAT CYP3A5 ACSS3 PRODH2 ACSS2 PKM SGPP2 AKR1C4 ABAT POLR3H POLR2A HEXB CHDH AK3 G6PD PDE6D LAP3 DHRS3 AK1 POLR2F AHCYL1 CYP3A43 GPX5 ACSS1 PLA2G1B POLE4 CKM SGMS1 AKR1B1 HADHB HAAO DNMT3A ATIC LCT NMRK1 PLA2G12A IMPA1 SMS PLA2G2F PKLR NT5C POLR2C PLA2G15 GK POLR2L NAGS CYP2U1 ENPP3 PNMT PIP4K2B COX10 AOC3 NEU4 LIPF HK1 FBP2 MPI POLR3GL MARS2 PRPS1 ACADSB PGM2L1 POLR2G POLR1E NUDT5 CHAT PHGDH ECI2 GLS GALK2 GYS2 ALDH1A3 PDE9A GCAT GMPPA TYRP1 LCLAT1 GPAM PLD2 PYCR1 PLCZ1 PC DGKH PLA2G2D SCLY LDHAL6A PDE4A HYI FHIT ADH1B MCEE ENTPD1 SORD LPL TREH TXNRD2 GPX7 GSTA4 GLO1 ECI1 PPOX ENTPD5 LPCAT1 ENOPH1 INPP4A GART CPOX PHOSPHO1 HMOX1 NAT1 MBOAT2 DGKE PHPT1 POLA2 ALAD LDHC CYP2S1 ARG1 NMNAT2 CAD CES2 INPP5K ENTPD2 NUDT9 GPX4 ADCY10 BPNT1 DGKG AHCY ALDOB ALDH5A1 ARG2 AMDHD1 ACADVL IPPK PIK3CD DCTD PGM2 INPP5E NT5C1A GNPNAT1 GSTM1 AMT AKR1C3 CYP26A1 TPI1 PLCB4 DCK MTMR6 POLR2H POLE2 LTC4S UGDH ALDH7A1 ADCY4 PNPLA3 PGP ACSM3 GPAT2 SPHK1 HAL DGKZ ADH5 EPHX2 GATM CYP4A11 DEGS2 GPI INMT ASS1 ACSL5 CYP1A1 PDE4B GNPDA2 CTPS1 ACYP1 CHST12 HMGCS1 CHIT1 MTHFD2 ADCY3 PDE4D PIP4K2C GSTO1 GALT GMPS HNMT DNMT3L DNMT3B ACACA PDHA2 SMPD2 AGPAT4 LPCAT2 LALBA CYB5R3 GUCY2C SUOX PDE1C GK2 RRM1 LCMT1 NT5C3A UPB1 HAGHL FADS2 ACP2 DDC RDH11 BLVRB HMOX2 SPTLC2 SULT2B1 ACMSD DGKB FECH PFKFB4 PIP5K1A GSTA3 NUDT2 POLR3G HAGH NT5C2 GSTK1 AANAT GNE ADH7 PTDSS2 UGT1A6 ME3 GSS PLCD1 TDO2 LCMT2 KHK ALDH18A1 ENPP1 CDA ADI1 TPO PIK3CA SRR ASPA GPT CS NME5 GGT6 CD38 TPMT LDHAL6B SGPP1 ALAS1 MBOAT7 PPAT CDS1 GAD1 TK2 PIP4K2A SULT1E1 POLR2J2 PAFAH1B3 SHMT1 CPT1A TBXAS1 RFK DHRS9 NME6 CDIPT RPE65 ALOX12 PDE7A ALDH1B1 CA2 GUCY2F PDE3B GSTM4 MBOAT1 PYGL ADCY8 CYP2A13 UGCG CBS UCK1 PLA2G3 CA14 NAGK METTL6 MMAB UROC1 MLYCD GGT5 PDE10A LIPG PLA2G7 AKR1C1 ASMT PLA2G2A SUCLA2 CBR3 ALDH1A2 CA5A ALDH3B2 MTHFD2L GSTZ1 UGT2B17 ALLC GSTT1 POLR3B INPP4B TXNRD1 DMGDH EPHX1 CES5A B4GALT6 LDHD FBP1 POLR2J PNLIP NUDT12 BLVRA HCCS SGPL1 CYP2D6 IMPA2 PIP5K1B PAFAH2 MAT2B ACY3 ALDH9A1 CYP3A4 ACHE PLCB3 BHMT SRM DEGS1 NEU3 PGD IDO2 DBH POLE3 DPYS ACER3 UGT1A1 CBR1 PTGS1 AACS ACADL ECHS1 POLE NME3 OXCT2 TRDMT1 POLA1 MGST3 GSTM2 ALDH3B1 AMPD2 PDE6C PDE5A MGST1 UGT2B4 PDE11A NMNAT1 PLA2G4A HGD IDH1 OCRL CA1 ITPKB RDH12 LPCAT3 AK5 PIK3C3 MGLL ITPK1 GALK1 ACSL3 SHMT2 ACAT1 AGPAT3 HMGCS2 CYP2C8 DCT POLD2 POLR3C UGT2B15 BST1 WARS2 PDE7B GNMT UMPS RENBP CTH IMPDH2 ACOX3 CYP2E1 AKR1A1 UXS1 RDH8 ALDH3A2 NNMT ACP6 HADHA IMPDH1 PEMT MAT2A PFKFB3 PDE8B ALOX12B GLYCTK IDH2 ACP5 ADH4 POLR3K TH NIT2 ACADM KDSR AADAT SMPD1 ADH1C PIK3C2A PDHA1 PLA2G2E HIBCH GAMT ENPP6 POLR2E AK2 GAL3ST1 GPD2 GBE1 MTAP SUCLG1 CYP2C18 ACAA1 ME1 ADH1A MIOX RDH16 CHPT1 PCCA LCAT PMM2 PFKFB1 GBA3 ACOX1 ACO2 DAO PIK3CB ADK GSTM3 HMBS PCCB ADCY1 PAFAH1B1 SI SARDH MTMR7 CA7 GFPT1 UROD NT5E LIPC MGAM FAH TPH2 PNPT1 POLR2B AFMID APRT PSPH GLUL PDE6B TPH1 POLR1A FMO3 PNLIPRP1 CHST13 CMPK1 ACSM1 GLDC TK1 PDE3A GLUD2 GUSB MDH1 ACAT2 CKB LYPLA2 PTGDS GSTA1 POLD3 ACSM2A COX15 POLD4 AK7 ALDOC ADSL UGT2B28 GPD1L SYNJ2 FPGT NANP SEPHS1 CYP4F3 ASAH1 PYGB DGKQ CHKA METTL2B PIP5K1C ADPRM CYP2C9 APIP SUCLG2 NPR1 PLA2G12B CYP2J2 AHCYL2 ACP1 HAO1 NPR2 GFPT2 GOT2 NMNAT3 CDS2 NANS CHST11 DGKA HPD RDH10 GCLM HDC PCYT1A NADSYN1 HK3 OXCT1 CYP2A7 ALAS2 PDE6A PLA2G5 LPCAT4 ADO CP ENPP7 GSTM5 PAICS ADCY2 SAT1 GCDH PLCG1 ACSM5 NOS3 GUCY2D CPT2 DGAT2 CEL GPX3 AOC2 PTGES ISYNA1 MAT1A MTMR2 GANC ENTPD4 L2HGDH FTH1 AGPAT2 ACAA2 UPP2 MGST2 ODC1 GMPR MAOB GLUD1 SPTLC1 HK2 ACY1 GPX2 ALDH2 PTDSS1 MTR PLCD4 DUT ADCY6 FMO5 HMGCL GPD1 ENPP2 AGMAT PYGM NADK AOX1 SEPHS2 LDHB AOC1 DLAT TXNDC12 CA5B SAT2 PLD1 PRDX6 PFKFB2 UPRT IDO1 EARS2 PFKP NOS2 POLR1C GRHPR NOS1 NT5M OAT OPLAH FMO1 ETNK1 GAA CYP1B1 B4GALT2 INPPL1 ALOX15B PI4KB PRPS1L1 PNP ASL POLR2K SYNJ1 DDO POLR3F INPP5A NME4 PLA2G6 PDE1A POLR1D CKMT2 SPHK2 PTGES2 DHDH HPGDS GGT7 PMM1 CYP4F2 PIK3CG RRM2B GSTO2 PCK2 CYP2C19 ACER1 ENTPD3 NNT PDE1B GGCT P4HA3 ADCY5 GALE DGAT1 B4GALT1 GCK ACSL4 TRMT11 HPRT1 PDHB AGL UAP1 POLR2I MPST TYR SMPD3 ALDH1A1 G6PC2 BAAT ALDH6A1 ASNS CYB5R1 GUCY1A2 ALDH3A1 ALDH4A1 CRLS1 ITPKA PCYT2 DGKI HADH PDE6G ACSL6 MTHFD1L PTGS2 AMD1 PGM3 KYNU CMPK2 PGM1 INPP5B MTMR1 GUK1 IL4I1 DNMT1 UGT2A3 PIK3C2B GDA FMO2 GLS2 PAPSS2 HEMK1 PTGIS PSAT1 PIK3C2G CA4 AGPS GYS1 PI4KA PNLIPRP2 DTYMK GNPDA1 POLR2D ACSL1 CMAS HEXA POLR3D MAOA NEU1 LDHA UGT8 OTC CAT PNPLA4 CYP2B6 CNDP1 CYP26B1 NAMPT GAD2 AKR1B10 GSTP1 BDH2 DHODH GALC ADCY9 CYP1A2 GNPAT CYP2F1 ADCY7 GMPR2 PFKL OGDHL CTPS2 GMDS ADH6 IPMK PRPS2 ENTPD6 GSTT2 ACOT12 PFKM AGPAT1 PRIM1 MIF UCKL1 FLAD1 PIKFYVE ANPEP NME7 COMT CERK HAO2 OGDH LPGAT1 LYPLA1 ACADS AMPD3 CHKB PLCG2 PDE6H GCLC GGT1 DGUOK SULT1A2 ETNK2 CA6 CANT1 CHIA AGXT2 PRIM2 PLCD3 INPP5J GSR UGP2 ALOX5 SULT1A1 RRM2 GOT1 TYMS SGMS2 NME1 AGK ITPA NAT2 SDS GPT2 CA12 PLCB1 NPL ALOX15 DPYD ALDOA FMO4 UROS PAPSS1 GLA CPS1 CYP2A6 PGS1 CDO1 POLR3A ME2 CA9 PLCB2 TYMP PLCE1 DLD ACACB PCYT1B MINPP1 CPT1C AZIN2 PAFAH1B2 BDH1 AGXT INPP1 POLR1B CA8 DGKD RDH5 CA3

Column: 41598_2024_75482_MOESM2_ESM.xlsx-Sheet1-Supplementary_Table_2_The_list_of_mitochondrial_related_gene_signature
Genes (871): PDHB CRY1 COXFA4 GOT2 MGARP PRODH2 MT-CO1 CLYBL DLST CHCHD5 ACADVL HEMK1 CMPK2 CCDC51 VARS2 MRPL55 SLC25A35 MAOA MRPL45 FASTKD3 FUNDC1 SLC25A51 AK3 COQ5 FASTKD2 AIFM3 ALAS2 CISD3 FAHD1 DHODH ISCA1 NUDT8 FDXR PHB1 HSDL1 SLC25A24 ASAH2 DBT CEP89 ATPAF1 NDUFAF3 TMEM186 BNIP3 GADD45GIP1 SARDH MTCH1 MCU GTPBP10 COX6A2 TST ALDH1L2 UQCRH UNG COX7A1 TRUB2 TFB2M NDUFC1 TOMM40 SLC25A25 CLPP ABCB6 MIPEP APOO GSTZ1 FDX1 C15orf61 HK2 ETHE1 BAX SFXN1 ROMO1 MRPS2 MTCP1 MGME1 MRPS24 ATAD1 COQ7 TIMM44 TDRKH C2orf69 PCCB CHCHD3 PTPMT1 IARS2 PITRM1 LIAS RPUSD4 MALSU1 MRPL42 COX17 METTL15 COA1 COQ10B IVD SYNJ2BP SLC30A9 TMEM177 NDUFA6 MRPL22 TMEM126B BDH1 AARS2 SLC25A36 AFG3L2 MRPS23 NDUFB6 SDHB C1QBP MRPL44 ACSF2 NDUFS4 MPC2 MOCS1 MRPS18A LIPT1 RBFA GUF1 CRYZ SLC25A1 MRPL17 NDUFV3 FAHD2A HSPE1 EXOG ECI2 SDHD ACOT9 MTIF3 BCL2L1 D2HGDH AMT MSRB2 SUOX DAP3 CYP11A1 ACSF3 NDUFV1 SDHAF1 SLC25A19 RSAD1 DNAJC28 BCKDHA DTYMK CKMT1B MRPL14 NADK2 PDK4 LIPT2 MRPL9 CHCHD10 RMDN3 CPT1A MRPL28 MTIF2 THG1L MRPL53 SLC25A26 GPT2 SLC25A3 CPT2 MRPS14 CKMT2 MRPL4 TOP3A COQ4 NDUFB4 ACSL4 PAICS SLC25A46 SPATA19 GHITM PUS1 LARS2 ECSIT DHX30 SLC25A14 TIMM8B MRPS25 SIRT5 NDUFB1 ISCU TRMT10C LYRM7 CHCHD1 ARL2 NDUFAF5 MAVS MRPL36 ALKBH1 SECISBP2 ADHFE1 DARS2 SIRT4 SDHAF2 HMGCL SLC25A47 MTFP1 BOLA3 SCO2 TOMM40L MRPL50 MIEF1 MRPL49 COX7A2 TSFM MRPL19 MRPL3 TMEM126A ACAA2 HSDL2 MIMS2 CYB5R3 NDUFAF6 MACROD1 NDUFS8 COX4I1 MRPS6 HIBCH MDH2 ETFA MRPL10 MRPL35 COX8C PUSL1 AK4 SMDT1 MSRA MRPS31 MRPS21 TIMM9 TCHP NDUFAF1 UCP3 MGST1 MTHFD2L DGUOK GCSH RHOT1 FECH NDUFB5 COQ9 NAGS SLC25A48 HK1 OXA1L ALDH5A1 METAP1D AASS IMMP1L MRPL52 ACSM3 TXNRD2 PDP1 BCKDHB MARS2 ABCB10 MMADHC MT-ND1 TAMM41 TIMM17A CMC2 MICU2 UCP2 MT-ND4 SLC25A4 METTL17 PCK2 PYCR1 LYRM1 NDUFA3 MAOB BOLA1 L2HGDH AKR7A2 YARS2 PPM1K UQCR11 SCCPDH PANK2 MTFR1L NDUFAF7 LACTB HADH ABCF2 KMO MFN1 GLUD1 ATIC TRMT2B VDAC2 ACOT2 OTC MRPL48 OMA1 COX4I2 NSUN3 MRPL37 DIABLO SLC25A30 TOMM7 MPC1 ABHD11 ETFB MRPL33 QRSL1 COX18 MTERF3 ECHS1 COQ2 POLRMT CMC1 MT-ATP6 SLC25A13 COX16 ALDH2 SLC25A34 ATAD3A FOXRED1 TOMM34 GRPEL2 MPV17L2 ACP6 CYP11B2 NDUFA8 NGRN MT-ND2 SFXN4 CRLS1 SLC25A16 MRPL20 HIBADH COQ6 COASY TOMM20 TIMM50 ATPAF2 FPGS SPG7 MRRF SERAC1 TCAIM IMMP2L NNT GATB NBR1 CARS2 UCP1 AMACR COQ3 MRPS10 VWA8 GTPBP6 MTHFD1L MRPL40 ME2 MRPL23 IDH3A MRPS5 AGK TOMM22 TTC19 HSD17B8 ELAC2 PRDX3 ACO2 AGPAT5 NDUFB2 ACACB CHCHD6 ABAT IFI27 MRPS16 MCCC2 SLC25A23 TIMM10 MRPL11 FKBP8 NDUFB9 PDHA2 PPOX ABHD10 PDP2 GRPEL1 MCCC1 FUNDC2 RHOT2 NDUFA1 XPNPEP3 VDAC3 NDUFS3 SLC25A43 HOGA1 OXR1 MCUR1 COX5B NDUFA5 DLD PNPLA8 DECR1 MRPS28 NDUFS6 ABCB8 UQCC2 TACO1 GLS PIF1 MTFMT PHB2 GLRX5 MRPS15 ACADL DNAJC19 HSD17B10 NME3 MRPL15 DNA2 MTO1 ALDH1B1 SLC25A6 MTG2 NDUFS1 AADAT SURF1 GUK1 THEM4 MRPS9 CHCHD4 HEBP1 NDUFA9 NDUFB11 COX8A TIMM8A SFXN3 RAB35 CHDH GCAT HMGCS2 HSCB STOML2 COX19 PREPL SLC25A42 MT-ND6 NOA1 BCS1L HIGD1A SLC25A10 ARMS2 SLC25A41 NDUFC2 MUL1 PDE12 DNAJC11 MRPS33 OPA3 AK2 ACAT1 MPST SUCLG2 DBI NDUFB8 SAMM50 LRPPRC DHTKD1 EFHD1 DCXR TFB1M MT-CO3 SFXN2 DHRS4 PDSS1 NDUFAB1 CKMT1A FLAD1 ALKBH7 COA3 FBXL4 PPIF AIFM1 BLOC1S1 MTPAP DNM1L SDHA PARK7 SDHC NUDT6 CRAT ECH1 BCL2L13 FASTKD4 OCIAD1 NMNAT3 HSPA9 OCIAD2 LYPLA1 PAM16 PPA2 MRPL21 MIMS1 CPS1 WARS2 NARS2 QDPR ISCA2 MRPS35 NDUFS5 CA5A MRM1 FARS2 TIMM21 SLIRP MRPL38 ACADM MRPL13 STARD7 MTERF4 MRPS34 CYP27B1 COX11 LETM1 PRELID1 MICU1 DNAJC30 COX6B2 RARS2 MTHFS DNAJA3 NME6 MT-CO2 NLN GDAP1 ACADSB AKAP10 KIF1B MCAT CISD2 GPAM MT-ATP8 OXSM EARS2 PDHX TFAM DMPK LYRM4 OPA1 MLYCD GPX4 MSRB3 MT-ND4L SSBP1 MRPL2 HAGH ACSS1 TARS2 RAB32 COX14 SLC25A18 COX10 FASTKD1 MRPL30 MRPL16 TRMU SCP2 PYCR2 NDUFV2 POLDIP2 TSPO DNAJC15 TEFM QTRT1 ALDH4A1 MTG1 AKAP1 BAK1 SLC25A11 PDHA1 ACSS3 FTMT SDHAF4 OAT NSUN4 GRSF1 HARS2 ECHDC2 MRPL12 MT-ND3 CYB5B PDK3 MRPS17 ALDH7A1 COX6C MMAB TMEM65 RNASEH1 PTCD1 FXN LETMD1 ACAD11 NDUFB3 MRPS22 MRPL51 ARG2 CPT1B MTFR1 ALAS1 MRPL46 MUTYH FASTK SLC25A21 NUDT9 DLAT TRMT61B NFS1 SHMT2 COA6 REXO2 COQ10A HDHD3 SLC25A22 PARL PISD YBEY PC COA4 FH CLPX OSGEPL1 CPOX STX17 COX5A SUGCT FHIT CYC1 CLPB MRS2 MT-ND5 OGDHL PDK1 SLC25A28 PNPT1 COX7C TIMM17B MRPL27 TMEM11 AUH GLYCTK PABPC5 COX15 MRPL18 POLG COA5 SLC25A33 OXCT1 NDUFAF2 SLC25A40 CA5B PGAM5 NDUFS7 GPD2 STAR MRPS27 MRPS18B HCCS PCCA TRIAP1 MTERF2 COX20 ACSL1 LYRM2 MECR SLC25A5 NDUFA2 MTCH2 MRPS12 ACOT7 HINT2 MCEE NDUFB10 GFM2 UQCRB MRPL43 SLC25A39 TIMM22 TXN2 PDK2 MRPS7 SLC25A15 IBA57 BCAT2 CCDC90B TIMMDC1 COX6A1 SLC25A20 NEU4 DMGDH GLRX2 MTRF1L ACAD8 NDUFA12 CS MRPL54 OGG1 BAD TOMM5 MRPS11 PRDX5 NIT1 TK2 APEX2 BNIP3L RTN4IP1 MRPS30 UQCRC2 MTRF1 NDUFS2 TRNT1 RMND1 SLC25A53 MTX1 RPUSD3 PDF TMEM14C LETM2 P4HB ECI1 PMPCB SUCLA2 APOOL NDUFB7 KGD4 GFER COA7 GLS2 BCKDK HADHA ERAL1 UQCC1 AGXT2 GOLPH3 PDSS2 TIMM10B COA8 MRPL24 ACAD10 PTRH2 NME4 MFN2 YME1L1 TRIT1 PPTC7 SLC25A38 AGMAT SCO1 ACAD9 HTRA2 ARMC10 PARS2 MRPL39 SLC25A37 MPV17 UQCR10 COX7B PMAIP1 COX6B1 CYP27A1 PRDX6 IDH2 NUDT13 GFM1 MTHFD2 GSTK1 CHCHD2 CYP24A1 PMPCA NDUFA10 GAPDH TIMM13 NIPSNAP1 ALDH6A1 PGS1 RDH13 IDH3B SLC25A32 GLYAT NT5M CLIC4 PTCD3 UQCRQ IDE TIMCC GCDH LACTB2 ALDH18A1 FIS1 SLC22A4 SLC25A27 DUT CYCS SLC25A45 RAB24 CBR4 MT-CYB NFU1 IDH3G MTERF1 CHCHD7 ME3 TIMM23 HADHB COX7A2L FASTKD5 KARS1 SLC25A44 PINK1 ABCB7 TMEM70 NDUFAF4 HSPD1 MRPL47 UQCRC1 POLG2 FAM185A TMLHE RAB11FIP5 NDUFA11 HIGD2A BCL2 GLDC SARS2 MRPS18C ACADS PDPR MRPL34 ATAD3B MRPL57 TRAP1 SOD2 MRPL41 WDR81 AURKAIP1 GSR GPX1 SUCLG1 PET100 PTCD2 FAM162A MFF ETFDH SIRT3 SFXN5 SLC25A12 MTX2 GATM GTPBP3 SLC25A29 DDX28 ACSM1 PRODH SUPV3L1 UQCRFS1 NLRX1 MRPL1 LONP1 MRPL32 ENDOG MRPS26 TOP1MT TUFM NUBPL OGDH LDHD

Column: 41598_2024_75482_MOESM3_ESM.xlsx-Sheet1-Supplementary_Table_3_Identification_of_prognostic_MMRG_signature_in_COAD
Genes (15): PMM2 ARHGEF2 F2RL2 SLC2A3 ALDH3B1 FOXD1 CORO2B BAG3 INHBB AQP11 SIX4 SEC11A LRRC4C GJB6 PAQR6
